Source: Rummagene, which extracts columns of genes from supplementary tables. Genes are given as human symbols even where the study used another organism, and not in the table's order.

Genes (21): BTN3A3 C1orf21 CTNNB1 DDX21 EIF5A FOXA1 HBS1L IFT88 KDM5B MAN1A2 MON1B OCLN PPP1R12B RAB30 RBMS1 SEC22B SMARCD2 SNX14 TARP TNPO1 XPR1
Column: 1471-2164-8-305.nxml--Symbol
Caption: SAM was carried out with three subgroups of types A, B1+B**2**  List of distinctive 33 genes among types A, B (1, 2) and B3SNX14TNPO1CTNNB1SEC22L1RAB30DDX21RBMS1SMARCD2BTN3A3PPP1R12BESTsFOXA1TTC10MAN1A2OCLNC1orf21HSRG1HBS1LPLU-1XPR1TARPEIF5A

Genes (30): CHORDC1 DDX21 DICER1 EIF5A FGF2 FOXA1 HBS1L HERC1 HSPA9 IFT88 LEPR MAN1A2 MAT2B MON1B MSMB NSF OCLN PICALM PIGK POMP RAB30 RPL36A SMARCD2 SNX14 SPRYD7 TARP TBCA TERF1 TNPO1 TPMT
Column: 1471-2164-8-305-S2.xls-Sheet1-Symbol
Caption: showed the clear separation of type A and type B (Figure 4-A, Additional file **2**)  Additional file 2List of distinctive 50 genes between types A and B (1, 2, 3). The ID indicate GeneBank ID and the symbol and the cytoband information are from their SOURCE [37]. The incidence is the number oh cases having log2 ratio in the range of our criteria ± 0.3. ESTs are expressed sequenced tags, clones of unknown functions. Genes are listed according to order FDR values  Click here for file

Genes (30): C1orf21 CD160 CDK13 CFH CFHR1 COLGALT2 EPOR ETV3 GPR137B GTF2H3 H2BC5 IFI16 KCNK1 KDM5B LYPLAL1 MET MTX2 PAK3 PRKG2 PRRX1 PTPRC RAB4A RECQL4 RYR2 SEC22B SERPINC1 SLC19A2 SMYD2 TARP XPR1
Column: 1471-2164-8-305-S3.xls-Sheet1-Symbol
Caption: small branches showed more similarity between types B1 and B2 than types B2 and B**3**  Additional file 3List of distinctive 48 genes between types B (1, 2) and B3. The ID indicate GeneBank ID and the symbol and the cytoband information are from their SOURCE [37]. The incidence is the number oh cases having log2 ratio in the range of our criteria ± 0.3. ESTs are expressed sequenced tags, clones of unknown functions. Genes are listed according to order FDR values  Click here for file

Genes (17): C1orf21 FCRL5 IFT88 ITM2A KCNK1 MON1B MSMB POMP PPP1R12B PROM1 RAB30 SEC22B SYNCRIP TARP TBCA TNPO1 XPR1
Column: 1471-2164-8-305-S1.xls-Sheet1-Symbol
Caption: at a false discovery rate (FDR) of 2.5% by multi-class SAM (23) (Additional file **1**)  Additional file 1Distinctive 36 genes between thymoma 5 subgroups. The ID indicate GeneBank ID and the symbol and the cytoband information are from their SOURCE [37]. The incidence is the number oh cases having log2 ratio in the range of our criteria ± 0.3. ESTs are expressed sequenced tags, clones of unknown functions. Genes are listed according to order FDR values  Click here for file

Paper: PMC2082448
